Paper: PMC6743143
Gene lists read by software from the paper's tables and supplementary files (Rummagene). Names were converted to human gene symbols, whatever the organism studied; row order is not kept.

Column: 12986_2019_396_MOESM2_ESM.xlsx-Sheet1-Unnamed_1
Caption: in a cross-sectional Chinese population which had been reported to be associated with type **2**  Additional file 2. SNPs used for BMI and WHR genetic risk score
Genes (37): PTBP2, NFE2L3, NUDT3, TNNI3K, MSC, CMIP, LYPLAL1, KCTD15, FAIM2, VEGFA, MC4R, POC5, SEC16B, DNAJC27, ALDH2, CDKAL1, MTIF3, KLF9, MAP2K5, TMEM160, ETV5, GP2, BDNF, PCSK1, NT5C2, GRB14, KCNQ1, MTCH2, SFXN2, FTO, ABCA1, GDF5, GIPR, RREB1, TBX15, RPL27A, SH2B1
